Source: Rummagene, which extracts columns of genes from supplementary tables. Genes are given as human symbols even where the study used another organism, and not in the table's order.

Genes (175): ACP2, ADAM15, ADAM17, ALCAM, ANO6, ANPEP, ANTXR1, APMAP, ATP1A1, ATP1B1, ATP1B3, ATP6AP1, ATRN, BPNT2, BSG, BST2, BTN2A1, BTN3A3, CD109, CD14, CD151, CD276, CD44, CD46, CD47, CD55, CD58, CD59, CD63, CD70, CDC50A, CDCP1, CDH13, CDH2, CDH4, CELSR1, CELSR2, CLDND1, CLMP, CLPTM1, CLPTM1L, CNNM4, CNTN3, CNTNAP1, CPD, CXADR, DSG2, ECE1, EGFR, EMB, EMP3, EPHA2, F11R, F3, FAM234A, FAP, FAS, FASN, GLG1, GNG12, GNPTAB, GOLM1, GPNMB, GPR39, HGSNAT, ICAM1, IGF2R, IGSF8, ITGA1, ITGA10, ITGA2, ITGA3, ITGA5, ITGA6, ITGAV, ITGB1, ITGB4, ITGB5, KIRREL1, KRT1, LAMA5, LAMC1, LAMP1, LAMP2, LDLR, LMAN2, LNPEP, LRP1, LRRC8A, M6PR, MAN2A2, MCAM, MICA, MME, MPPE1, MPZL1, MRC2, MSLN, MST1R, MYORG, NCSTN, NECTIN3, NEO1, NOMO3, NPC1, NPTN, NRP1, NT5E, NUP210, OSMR, PACC1, PIEZO1, PLAUR, PLPP2, PLXNB2, PODXL, PON2, PRNP, PROCR, PSCA, PTGFRN, PTK7, PTPRG, PTPRK, PTPRM, PVR, RPN1, SCARB1, SCARB2, SEL1L, SEL1L3, SEMA4D, SLC12A2, SLC15A4, SLC1A4, SLC1A5, SLC22A5, SLC26A2, SLC29A1, SLC2A1, SLC38A1, SLC39A10, SLC39A14, SLC39A6, SLC3A2, SLC43A3, SLC44A2, SLC45A4, SLC4A7, SLC6A15, SLC6A8, SLC7A1, SLC7A2, SLCO4A1, SLITRK4, SPPL2A, SSR1, SSR2, STOM, STT3A, STT3B, SUSD2, SYPL1, TFRC, TGFBR2, THBD, TLR3, TM9SF3, TMED7, TMEM179B, TMEM87A, TMX3, TPBG, TSPAN3, TSPAN4
Column: elife-31098-supp3.xls-Supplementary_file_3-Gene
Caption: observed (Figure 1E and Figure 1—figure supplement 1E–F; Full datasets can be found in **Supplementary file 3**)  SILAC surface proteomics dataset for MCF10A KRASG12V cells treated with AKTi or Vehicle

Genes (151): ABCC3, ADAM15, ADAM17, ALCAM, ANO6, ANPEP, ANTXR1, ASPH, ATP1A1, ATP1B1, ATP1B3, BPNT2, BSG, BST2, BTN2A1, BTN3A3, CADM3, CD109, CD151, CD276, CD44, CD46, CD47, CD55, CD58, CD59, CD63, CD70, CDC50A, CDCP1, CDH13, CDH2, CELSR1, CLDND1, CLMP, CNTN3, CPD, CXADR, DCBLD1, DCBLD2, DSG2, EGFR, EMB, EMP3, EPHA2, EPHB4, FAM234A, FAS, FASN, GGT5, GLG1, GPC1, GPR39, HLA-C, ICAM1, IGSF8, IL6ST, ITGA1, ITGA10, ITGA2, ITGA3, ITGA5, ITGA6, ITGAV, ITGB1, ITGB4, ITGB5, KIRREL1, KRT1, LAMA5, LAMB1, LAMC1, LAMP1, LAMP2, LMAN2, LNPEP, LRP1, LRRC8A, LYPD3, M6PR, MCAM, MICA, MME, MPZL1, MRC2, MSLN, MST1R, NCSTN, NECTIN1, NEO1, NPTN, NRCAM, NRP1, NT5E, OSMR, PIEZO1, PLPP2, PLXNB1, PLXNB2, PODXL, PON2, PRNP, PROCR, PTGFRN, PTK7, PTPRG, PTPRK, PTPRM, PVR, SCARB1, SEMA4D, SLC12A2, SLC1A5, SLC22A5, SLC23A2, SLC25A3, SLC26A2, SLC29A1, SLC2A1, SLC38A1, SLC39A10, SLC39A14, SLC39A6, SLC3A2, SLC43A3, SLC44A2, SLC45A4, SLC4A7, SLC5A3, SLC6A15, SLC7A1, SLC7A2, SLCO3A1, SLCO4A1, SLITRK4, STOM, STT3A, STT3B, SUSD2, SYPL1, TENM3, TFRC, TGFBR2, THBD, TM9SF3, TMED7, TMED9, TMX3, TPBG, TSPAN3, TSPAN4
Column: elife-31098-supp4.xls-Supplementary_file_4-Gene
Caption: supplement 1E–F; Full datasets can be found in Supplementary file 3 for AKTi and **Supplementary file 4**  SILAC surface proteomics dataset for MCF10A KRASG12V cells treated with EGFRi or Vehicle

Genes (219): ABCC1, ABCC3, ACP2, ACSL3, ADAM10, ADAM15, ADAM17, ADGRG1, ADGRG6, ALCAM, ANO6, ANPEP, ANTXR1, ANXA2, APMAP, AREG, ASPH, ATP1A1, ATP1B1, ATP1B3, ATP2A2, ATP6AP1, ATRN, B4GALT3, BPNT2, BSG, BST2, BTN2A1, BTN3A3, C1orf159, CANX, CD109, CD151, CD276, CD44, CD46, CD47, CD55, CD58, CD59, CD63, CD70, CD82, CDC50A, CDCP1, CDH13, CDH2, CDH3, CDH4, CELSR1, CEMIP2, CHST3, CLCA2, CLDND1, CLMP, CLPTM1, CNNM4, CNTNAP1, CPD, CXADR, DCBLD1, DIAPH1, DSG2, DSG3, ECE1, EFNB1, EFNB2, EGFR, EMB, EMP1, EMP3, EPCAM, EPHA2, ERMP1, EXTL3, F11R, F3, FAM174A, FAM20B, FAM234A, FAP, FAS, FAT1, FAT2, GALNT10, GALNT2, GALNT3, GLG1, GNPTAB, GOLM1, GPC1, GPR107, GPR39, ICAM1, ICAM5, IGF1R, IGF2R, IKBIP, ITGA1, ITGA10, ITGA2, ITGA3, ITGA5, ITGA6, ITGAV, ITGB1, ITGB4, ITGB5, ITGB6, JKAMP, KIRREL1, KRT1, L1CAM, LAMA3, LAMC1, LAMP1, LAMP2, LDLR, LMAN2, LNPEP, LRP1, LRRC59, LRRC8A, LYPD3, M6PR, MBTPS2, MCAM, MELTF, MET, MFAP3, MICA, MPPE1, MPZL1, MST1R, MYORG, NCSTN, NECTIN1, NECTIN3, NEO1, NOMO3, NPC1, NPTN, NRP1, NT5E, OSMR, PANX1, PIEZO1, PLAUR, PLXNB2, PODXL, PON2, PRNP, PROCR, PTGFRN, PTK7, PTPRG, PTPRM, PVR, QSOX2, RNF149, ROBO1, RPN1, RPN2, RTN4R, SCARB1, SCARB2, SLC12A2, SLC12A4, SLC1A3, SLC1A4, SLC1A5, SLC22A5, SLC25A11, SLC26A2, SLC29A1, SLC30A1, SLC38A1, SLC39A10, SLC39A14, SLC39A6, SLC3A2, SLC43A3, SLC44A2, SLC4A7, SLC5A3, SLC6A15, SLC6A8, SLC7A1, SLC7A5, SLC9D1, SLCO4A1, SSR1, SSR2, ST14, ST3GAL1, ST3GAL4, STOM, STT3A, STT3B, SUSD5, SYPL1, TACSTD2, TFRC, TGFBR2, THBD, TM2D3, TM9SF3, TMED4, TMED7, TMED9, TMEM62, TMEM87A, TMEM9, TMX3, TOR1AIP2, TPBG, TSPAN1, TSPAN3, TTYH3
Column: elife-31098-supp1.xls-Supplementary_file_1-Gene
Caption: significantly downregulated (fold-change >±1.75; p-value<0.01) (Figure 1B; The full dataset can be found in **Supplementary file 1**)  SILAC surface proteomics dataset for MCF10A KRASG12V compared to MCF10A Empty Vector

Genes (1600): ACAN, ACP4, ACVR1, ACVR1B, ACVR1C, ACVR2A, ACVR2B, ACVRL1, ADAM10, ADAM11, ADAM12, ADAM17, ADAM18, ADAM19, ADAM2, ADAM20, ADAM21, ADAM22, ADAM23, ADAM28, ADAM29, ADAM30, ADAM32, ADAM33, ADAM7, ADAM8, ADAM9, ADAMTS1, ADAMTS10, ADAMTS12, ADAMTS14, ADAMTS15, ADAMTS16, ADAMTS17, ADAMTS18, ADAMTS19, ADAMTS2, ADAMTS20, ADAMTS3, ADAMTS4, ADAMTS5, ADAMTS6, ADAMTS7, ADAMTS8, ADAMTS9, ADAMTSL1, ADAMTSL3, ADAMTSL4, ADCYAP1R1, ADGRA2, ADGRA3, ADGRB1, ADGRB2, ADGRB3, ADGRD1, ADGRE1, ADGRE2, ADGRE3, ADGRF1, ADGRF3, ADGRF4, ADGRF5, ADGRG1, ADGRG2, ADGRG3, ADGRG4, ADGRG5, ADGRG6, ADGRG7, ADGRL1, ADGRL2, ADGRL3, ADGRL4, ADGRV1, AGER, AGRN, AKT1, AKT2, AKT3, ALCAM, ALK, ALPG, ALPI, ALPL, ALPP, AMBN, AMELX, AMELY, AMHR2, AMIGO1, AMIGO2, AMIGO3, AMN, AMY2A, ANG, ANOS1, ANTXR1, ANTXR2, AOC1, AOC2, APCDD1, APCDD1L, APLP1, APLP2, APOO, APP, ARAF, AREG, ARMH4, ART3, ART4, ASPN, ASTN1, ASTN2, ATP6AP2, ATRN, ATRNL1, AXL, BACE1, BACE2, BAMBI, BCAM, BCAN, BGN, BMP4, BMPR1A, BMPR1B, BMPR2, BOC, BRAF, BSG, BST1, BTC, BTD, BTLA, BTN1A1, BTN2A1, BTN2A2, BTN3A1, BTN3A2, BTN3A3, BTNL3, BTNL8, BTNL9, C11orf24, C11orf87, C19orf18, C19orf38, C1orf159, C3orf80, C5orf15, C6orf15, CA12, CA14, CA4, CACHD1, CACNA2D1, CACNA2D2, CACNA2D3, CACNA2D4, CADM1, CADM2, CADM4, CALCR, CALCRL, CASD1, CASR, CATSPERE, CATSPERG, CCDC107, CCDC47, CCDC80, CCN2, CCR7, CD101, CD109, CD14, CD160, CD163L1, CD164L2, CD177, CD180, CD19, CD1A, CD1B, CD1C, CD1D, CD2, CD200, CD200R1, CD200R1L, CD22, CD226, CD24, CD244, CD247, CD248, CD27, CD274, CD276, CD28, CD300A, CD300C, CD300E, CD300LB, CD300LD, CD300LF, CD302, CD320, CD33, CD34, CD3D, CD3E, CD3G, CD4, CD40, CD44, CD47, CD48, CD5, CD52, CD55, CD58, CD59, CD6, CD68, CD7, CD79A, CD79B, CD80, CD83, CD84, CD86, CD8A, CD8B, CD93, CD96, CD99, CD99L2, CDCP1, CDH10, CDH11, CDH12, CDH13, CDH15, CDH16, CDH17, CDH18, CDH19, CDH2, CDH20, CDH22, CDH23, CDH24, CDH26, CDH3, CDH4, CDH6, CDH7, CDH8, CDH9, CDHR1, CDHR3, CDHR4, CDHR5, CDON, CEACAM1, CEACAM19, CEACAM20, CEACAM21, CEACAM3, CEACAM4, CEACAM5, CEACAM6, CEACAM7, CEACAM8, CELSR1, CELSR2, CELSR3, CETP, CFC1, CFI, CHAD, CHADL, CHI3L1, CHL1, CILP, CILP2, CLCA1, CLCA2, CLCA4, CLCC1, CLEC14A, CLSTN2, CLSTN3, CLTRN, CNTFR, CNTN1, CNTN2, CNTN3, CNTN4, CNTN5, CNTN6, CNTNAP1, CNTNAP2, CNTNAP4, CNTNAP5, COCH, COL10A1, COL11A1, COL11A2, COL12A1, COL14A1, COL15A1, COL16A1, COL18A1, COL19A1, COL1A1, COL1A2, COL20A1, COL21A1, COL22A1, COL24A1, COL26A1, COL27A1, COL28A1, COL2A1, COL3A1, COL4A1, COL4A2, COL4A3, COL4A4, COL4A5, COL4A6, COL5A1, COL5A2, COL5A3, COL6A1, COL6A2, COL6A3, COL6A5, COL6A6, COL7A1, COL8A1, COL8A2, COL9A1, COL9A2, COL9A3, COMP, CPA6, CPD, CPM, CPN1, CPZ, CR1, CR2, CRB2, CRELD1, CRHR1, CRHR2, CRIPTO, CRLF2, CRTAC1, CRTAM, CRTAP, CSF1, CSF1R, CSF2RA, CSF2RB, CSMD1, CSPG5, CTHRC1, CTLA4, CTRB1, CTRB2, CX3CL1, CXADR, CXCL16, CXorf66, CYYR1, DCBLD1, DCBLD2, DCC, DCHS1, DCN, DDR1, DDR2, DGCR2, DLK1, DLK2, DLL1, DLL3, DLL4, DNAJC16, DNER, DPEP2, DPEP3, DPT, DSC1, DSC2, DSC3, DSCAM, DSCAML1, DSE, DSEL, DSG1, DSG2, DSG3, DSG4, DSPP, ECM1, ECM2, ECSCR, EDAR, EDNRA, EDNRB, EFEMP1, EFNA1, EFNA2, EFNA3, EFNA4, EFNA5, EFNB1, EFNB2, EFNB3, EGF, EGFL6, EGFLAM, EGFR, ELAPOR1, ELAPOR2, ELFN1, ELFN2, ELN, EMB, EMC1, EMC10, EMC7, EMCN, EMID1, EMILIN1, EMILIN2, EMILIN3, ENAM, ENG, ENPP4, ENPP6, ENPP7, ENTREP1, EPGN, EPHA1, EPHA10, EPHA2, EPHA3, EPHA4, EPHA5, EPHA6, EPHA7, EPHA8, EPHB1, EPHB2, EPHB3, EPHB4, EPHB6, EPOR, EPYC, ERBB2, ERBB3, ERBB4, EREG, ERMAP, ERVV-1, ERVV-2, ERVW-1, EVA1C, EVC2, EVI2A, EVI2B, F2, F2R, F2RL1, F2RL2, F2RL3, F3, F8, FAM171A1, FAM171A2, FAM171B, FAM174A, FAM174B, FAM174C, FAM187A, FAM187B, FAM209A, FAM209B, FAS, FAT1, FAT2, FAT3, FAT4, FBLN1, FBLN2, FBLN7, FBN1, FBN2, FBN3, FCAMR, FCER1A, FCER1G, FCGR1A, FCGR2A, FCGR2B, FCGR3A, FCGR3B, FCGRT, FCMR, FCRL1, FCRL2, FCRL3, FCRL4, FCRL5, FCRL6, FGF6, FGFBP1, FGFBP2, FGFR1, FGFR2, FGFR3, FGFR4, FGFRL1, FKBP11, FLRT1, FLRT2, FLRT3, FLT1, FLT3, FLT3LG, FLT4, FMOD, FN1, FNDC10, FNDC4, FNDC5, FOLR1, FOLR2, FRAS1, FREM1, FREM2, FREM3, FSHR, FXYD1, FXYD3, FXYD4, FXYD5, FXYD6, FZD1, FZD10, FZD2, FZD3, FZD4, FZD5, FZD6, FZD7, FZD8, FZD9, GABBR1, GABBR2, GAS1, GCGR, GFOD2, GFRA1, GFRA2, GFRA3, GFRA4, GFRAL, GGH, GHR, GHRHR, GINM1, GIPR, GLIPR1, GLP1R, GML, GP1BA, GP1BB, GP2, GP5, GP6, GP9, GPA33, GPC1, GPC2, GPC3, GPC4, GPC5, GPC6, GPIHBP1, GPNMB, GPR107, GPR108, GPR158, GPR179, GPR180, GPR37, GPR37L1, GPR83, GPRC5B, GPRC5C, GPRC6A, GRIA1, GRIA2, GRIA3, GRIA4, GRID1, GRID2, GRIK1, GRIK2, GRIK3, GRIK4, GRIK5, GRIN1, GRIN2A, GRIN2B, GRIN2C, GRIN2D, GRIN3A, GRIN3B, GRM1, GRM2, GRM3, GRM4, GRM5, GRM6, GRM7, GRM8, GSG1L, GUCY2C, GUCY2D, GUCY2F, GYPA, GYPB, GYPE, HAPLN2, HAPLN3, HAPLN4, HAVCR1, HAVCR2, HBEGF, HCST, HEG1, HEPH, HEPHL1, HFE, HHIP, HHLA2, HJV, HLA-A, HLA-B, HLA-C, HLA-DPA1, HLA-DPB1, HLA-DQA1, HLA-DQA2, HLA-DQB1, HLA-DQB2, HLA-DRA, HLA-DRB1, HLA-DRB5, HLA-E, HLA-F, HLA-G, HMCN1, HMCN2, HPSE2, HRAS, HSPG2, HTR2C, HTR3B, HTR3C, HTR3D, HTR3E, HYAL2, ICAM1, ICAM2, ICAM3, ICAM4, ICAM5, ICOS, ICOSLG, IFI27L2, IFI6, IFNAR1, IFNAR2, IFNGR1, IFNGR2, IFNLR1, IGDCC3, IGDCC4, IGF1R, IGFALS, IGFLR1, IGSF1, IGSF11, IGSF3, IGSF6, IGSF8, IGSF9, IGSF9B, IL10RA, IL10RB, IL11RA, IL12RB1, IL12RB2, IL13RA1, IL13RA2, IL15RA, IL17RA, IL17RB, IL17RC, IL17RE, IL18R1, IL18RAP, IL1R1, IL1RAP, IL1RAPL1, IL1RAPL2, IL20RA, IL20RB, IL21R, IL22RA1, IL23R, IL27RA, IL2RA, IL2RB, IL2RG, IL31RA, IL33R, IL36R, IL3RA, IL4R, IL5RA, IL6ST, IL7R, IL9R, ILDR1, IMPG2, INSR, INSRR, ISLR2, ITGA1, ITGA10, ITGA11, ITGA2, ITGA2B, ITGA3, ITGA4, ITGA5, ITGA6, ITGA7, ITGA8, ITGA9, ITGAD, ITGAE, ITGAL, ITGAM, ITGAV, ITGAX, ITGB1, ITGB2, ITGB3, ITGB4, ITGB5, ITGB6, ITGB7, ITGB8, ITLN1, ITPRIP, ITPRIPL1, ITPRIPL2, IYD, IZUMO1, IZUMO2, IZUMO3, JAG1, JAG2, JAM3, JTB, KAZALD1, KDR, KERA, KIAA0319, KIAA2013, KIR2DL1, KIR2DL3, KIR2DL4, KIR2DS4, KIR3DL1, KIR3DL2, KIR3DL3, KIRREL1, KIRREL2, KIRREL3, KIT, KITLG, KL, KLK14, KNG1, KRAS, KREMEN1, KREMEN2, L1CAM, LAG3, LAIR1, LAMA1, LAMA2, LAMA3, LAMA4, LAMA5, LAMB1, LAMB2, LAMB3, LAMB4, LAMC1, LAMC2, LAMC3, LAMP1, LAMP2, LAMP5, LAYN, LDLR, LDLRAD2, LDLRAD3, LEPR, LGR4, LGR5, LGR6, LHCGR, LHFPL1, LHFPL6, LIFR, LILRA1, LILRA2, LILRA4, LILRA5, LILRA6, LILRB1, LILRB2, LILRB3, LILRB4, LILRB5, LINGO1, LINGO2, LINGO3, LINGO4, LIPI, LMTK3, LOX, LOXL1, LOXL2, LOXL3, LOXL4, LPL, LPO, LRFN1, LRFN2, LRFN3, LRFN4, LRFN5, LRIG1, LRIG2, LRIG3, LRIT2, LRP1, LRP10, LRP11, LRP12, LRP1B, LRP2, LRP3, LRP4, LRP5, LRP6, LRP8, LRRC15, LRRC17, LRRC19, LRRC24, LRRC25, LRRC26, LRRC3, LRRC32, LRRC37A2, LRRC37A3, LRRC37B, LRRC38, LRRC3B, LRRC3C, LRRC4, LRRC4B, LRRC52, LRRC55, LRRC70, LRRN1, LRRN2, LRRN3, LRRN4, LRRN4CL, LRRTM1, LRRTM2, LRRTM3, LRRTM4, LRTM1, LRTM2, LSAMP, LTBP4, LTBR, LTK, LUM, LY6D, LY6E, LY6G6C, LY6G6D, LY6G6F, LY6H, LY75, LY86, LY9, LY96, LYPD1, LYPD2, LYPD3, LYPD4, LYPD5, LYPD6B, LYPD8, LYVE1, MADCAM1, MAG, MAGT1, MAMDC2, MAMDC4, MANSC1, MANSC4, MAP2K1, MAP2K2, MAP2K3, MAPK1, MAPK3, MATN1, MCAM, MDGA1, MDGA2, MEGF10, MEGF11, MEGF8, MEGF9, MELTF, MEP1A, MEP1B, MEPE, MERTK, MET, MFAP2, MFAP3, MFAP3L, MFAP4, MFAP5, MFGE8, MICA, MICB, MILR1, MMP1, MMP10, MMP11, MMP12, MMP13, MMP14, MMP15, MMP16, MMP17, MMP19, MMP2, MMP20, MMP24, MMP25, MMP26, MMP27, MMP28, MMP3, MMP7, MMP9, MMRN2, MOG, MPEG1, MPL, MPZ, MPZL1, MPZL2, MPZL3, MR1, MRC2, MSLN, MST1R, MTCL3, MUC12, MUC13, MUC15, MUC17, MUC21, MUC22, MUC3A, MUC4, MUCL3, MXRA8, NCAM1, NCAM2, NCR1, NCR2, NCR3, NCR3LG1, NCSTN, NECTIN1, NECTIN2, NECTIN3, NECTIN4, NEGR1, NENF, NEO1, NETO1, NETO2, NFAM1, NFASC, NGFR, NID1, NID2, NKAIN1, NLGN1, NLGN2, NLGN3, NLGN4X, NLGN4Y, NOMO1, NOMO3, NOTCH1, NOTCH2, NOTCH3, NOTCH4, NPDC1, NPHS1, NPNT, NPR1, NPR2, NPR3, NPTN, NRAS, NRCAM, NRN1, NRN1L, NRP1, NRP2, NRROS, NRXN1, NRXN2, NRXN3, NT5E, NTM, NTN1, NTN3, NTN4, NTNG1, NTNG2, NTRK1, NTRK2, NTRK3, NUP210L, NYX, OGN, OLFM4, OMD, OMG, OPCML, OPTC, OSMR, PAM, PARM1, PCDH10, PCDH11X, PCDH11Y, PCDH12, PCDH15, PCDH17, PCDH18, PCDH19, PCDH20, PCDH7, PCDH8, PCDH9, PCDHA1, PCDHA10, PCDHA11, PCDHA12, PCDHA13, PCDHA2, PCDHA3, PCDHA4, PCDHA5, PCDHA6, PCDHA7, PCDHA8, PCDHA9, PCDHAC1, PCDHAC2, PCDHB1, PCDHB10, PCDHB11, PCDHB12, PCDHB13, PCDHB14, PCDHB15, PCDHB16, PCDHB2, PCDHB3, PCDHB4, PCDHB5, PCDHB6, PCDHB7, PCDHB8, PCDHB9, PCDHGA1, PCDHGA10, PCDHGA11, PCDHGA12, PCDHGA2, PCDHGA3, PCDHGA4, PCDHGA5, PCDHGA6, PCDHGA7, PCDHGA8, PCDHGA9, PCDHGB1, PCDHGB2, PCDHGB3, PCDHGB4, PCDHGB5, PCDHGB6, PCDHGB7, PCDHGC3, PCDHGC4, PCDHGC5, PCSK4, PDCD1, PDGFRA, PDGFRB, PDPN, PEAR1, PECAM1, PGAP6, PI16, PIANP, PIGR, PIK3CA, PIK3IP1, PILRA, PILRB, PKD1L2, PKD1L3, PKDREJ, PKHD1, PKHD1L1, PLA2G2A, PLA2G7, PLA2R1, PLAT, PLAUR, PLCE1, PLET1, PLXDC1, PLXDC2, PLXNA1, PLXNA2, PLXNA3, PLXNA4, PLXNB1, PLXNB2, PLXNB3, PLXNC1, PLXND1, PNLDC1, PODN, PODNL1, PODXL2, PON1, PON2, PON3, PRELP, PRIMA1, PRLR, PRND, PRNP, PROCR, PRRG2, PRRG4, PRRT3, PRRT4, PRSS1, PRSS2, PRSS21, PRSS36, PRSS55, PRSS8, PRTG, PSCA, PTCRA, PTEN, PTH1R, PTH2R, PTK7, PTPRA, PTPRB, PTPRC, PTPRD, PTPRE, PTPRF, PTPRG, PTPRH, PTPRJ, PTPRM, PTPRN, PTPRO, PTPRQ, PTPRR, PTPRS, PTPRT, PTPRZ1, PTTG1IP, PVR, PXDN, QSOX2, RAET1E, RAET1G, RAET1L, RAF1, RALGDS, RAMP1, RAMP2, RAMP3, RBP3, RDH5, RECK, RELL1, RELN, RELT, RET, RGMA, RGMB, RIN1, RNF130, RNF148, RNF149, RNF150, RNF43, ROBO1, ROBO2, ROBO3, ROR1, ROR2, ROS1, RTN4R, RTN4RL1, RTN4RL2, RYK, SBSPON, SCARF1, SCARF2, SCN1B, SCN2B, SCN3B, SCN4B, SCTR, SDC1, SDC2, SDC4, SDK1, SDK2, SECTM1, SEL1L2, SELE, SELL, SELP, SELPLG, SEMA4A, SEMA4B, SEMA4D, SEMA4F, SEMA4G, SEMA5A, SEMA6A, SEMA6B, SEMA6C, SEMA6D, SEMA7A, SERPINA5, SERPINC1, SERPINE2, SEZ6, SEZ6L2, SFTPA1, SFTPA2, SFTPB, SFTPD, SGCA, SHISA4, SHISA6, SHISA7, SHISA8, SHISAL1, SIDT1, SIGLEC1, SIGLEC10, SIGLEC11, SIGLEC12, SIGLEC14, SIGLEC15, SIGLEC5, SIGLEC6, SIGLEC7, SIGLEC8, SIGLEC9, SIRPA, SIRPB1, SIRPB2, SIRPG, SIT1, SLAMF1, SLAMF6, SLAMF7, SLAMF8, SLAMF9, SLC10A5, SLC24A1, SLC24A3, SLC24A4, SLC24A5, SLC39A10, SLC39A14, SLC39A4, SLC39A6, SLC46A3, SLC66A3, SLC8A1, SLC8A2, SLC8A3, SLC9D1, SLITRK1, SLITRK2, SLITRK3, SLITRK4, SLITRK5, SLITRK6, SMIM24, SMIM7, SMIM9, SMO, SMOC1, SMOC2, SNORC, SOD3, SORCS1, SORCS2, SORCS3, SORL1, SORT1, SOST, SPACA1, SPACA4, SPAM1, SPARC, SPARCL1, SPINT2, SPN, SPOCK1, SPOCK2, SPOCK3, SPON1, SPON2, SPPL2C, SPRN, STAB1, STAB2, STIM1, SUSD1, SUSD2, SUSD4, SUSD5, SUSD6, TACSTD2, TAPBPL, TARM1, TAS1R1, TAS1R2, TAS1R3, TCTN2, TCTN3, TECTA, TECTB, TEK, TEX101, TFF3, TGFB1, TGFBI, TGFBR1, TGFBR2, TGOLN2, THBD, THSD1, THSD4, THSD7A, THSD7B, THY1, TIAM1, TIE1, TIGIT, TIMD4, TIMP3, TLCD1, TLR1, TLR10, TLR2, TLR4, TLR5, TLR6, TLR8, TM2D1, TM2D2, TM2D3, TM7SF3, TM9SF3, TM9SF4, TMED1, TMEFF1, TMEFF2, TMEM108, TMEM119, TMEM123, TMEM129, TMEM131L, TMEM132C, TMEM132D, TMEM132E, TMEM139, TMEM150A, TMEM150B, TMEM154, TMEM158, TMEM161A, TMEM178A, TMEM178B, TMEM182, TMEM190, TMEM207, TMEM210, TMEM213, TMEM219, TMEM235, TMEM25, TMEM256, TMEM273, TMEM35B, TMEM41A, TMEM52, TMEM52B, TMEM81, TMEM87A, TMEM87B, TMEM89, TMEM92, TMEM95, TMEM9B, TMIE, TMIGD1, TMIGD2, TMPRSS12, TMX1, TMX2, TMX4, TNC, TNFRSF10A, TNFRSF10B, TNFRSF10C, TNFRSF10D, TNFRSF11A, TNFRSF12A, TNFRSF14, TNFRSF18, TNFRSF19, TNFRSF1A, TNFRSF1B, TNFRSF21, TNFRSF25, TNFRSF4, TNFRSF8, TNFRSF9, TNN, TNR, TNXB, TP53, TP53I13, TPBG, TPBGL, TPO, TPSG1, TRABD2A, TRABD2B, TREH, TREM1, TREM2, TREML1, TREML2, TRIL, TSHR, TVP23C, TXNDC15, TYRO3, TYROBP, UBAC2, UCMA, UGT2A1, UGT2A3, UGT3A1, UGT3A2, UGT8, ULBP1, ULBP2, ULBP3, UMODL1, UNC5A, UNC5B, UNC5C, UNC5D, UPK2, UPK3B, UPK3BL1, UQCC4, VASN, VCAM1, VCAN, VIPR1, VIPR2, VIT, VLDLR, VNN1, VNN2, VSIG1, VSIG10, VSIG10L, VSIG2, VSIG4, VSIG8, VSIR, VSTM1, VSTM2B, VSTM4, VSTM5, VTCN1, VTN, VWA1, VWC2, WNT1, WNT10A, WNT10B, WNT11, WNT16, WNT2, WNT2B, WNT3, WNT3A, WNT4, WNT5A, WNT5B, WNT6, WNT7A, WNT7B, WNT8A, WNT8B, WNT9A, WNT9B, XG, XPNPEP2, YTHDF3, ZACN, ZAN, ZG16, ZNRF3, ZNRF4, ZP1, ZP2, ZP3, ZP4, ZPLD1
Column: elife-31098-supp7.xls-Supplementary_file_7-Unnamed_0; elife-31098-supp6.xls-Supplementary_file_6-Gene
Caption: (Figure 4B; The full datasets for all three screening conditions can be found in **Supplementary file 7**)  CRISPRi growth screen datasets for MCF10A KRASG12V (Minus Growth Factors), MCF10A KRASG12V (Plus Growth Factors), and MCF10A Empty Vector (Plus Growth Factors)

Genes (211): ABCA8, ACP2, ADAM15, ADAM17, ADAM9, ALCAM, ANO6, ANPEP, ANTXR1, APLP2, APMAP, ASPH, ATP1A1, ATP1B1, ATP1B3, ATP6AP1, ATRN, BPNT2, BSG, BST2, BTD, BTN2A1, BTN3A3, CD109, CD14, CD151, CD276, CD44, CD46, CD47, CD55, CD58, CD59, CD63, CD68, CD70, CDC42, CDC50A, CDCP1, CDH13, CDH2, CELSR1, CELSR2, CERS2, CLDND1, CLMP, CLPTM1, CLPTM1L, CNNM4, CNTN3, CNTNAP1, CPD, CPM, DCBLD1, DCBLD2, DSG2, ECE1, EGFR, EMB, EMP3, ENPP1, EPHA2, EPHB4, F11R, FAM234A, FAS, FASN, FLRT3, GGT5, GLG1, GNPTAB, GOLM1, GOLM2, GPC1, GPNMB, GPR107, GPR39, HGSNAT, ICAM1, IGF2R, IGSF8, ITGA1, ITGA10, ITGA2, ITGA3, ITGA5, ITGA6, ITGAV, ITGB1, ITGB4, ITGB5, KIRREL1, KRT1, LAMA5, LAMB1, LAMC1, LAMP1, LAMP2, LDLR, LMAN2, LMAN2L, LNPEP, LRP1, LYPD3, M6PR, MAN2A1, MAN2A2, MCAM, MCOLN1, MELTF, MET, MFGE8, MICA, MME, MPZL1, MRC2, MSLN, MST1R, NCEH1, NCSTN, NECTIN3, NEO1, NOMO3, NPC1, NPTN, NT5E, OSMR, OSTM1, PACC1, PCDH9, PIEZO1, PIGG, PLPP2, PLXNB2, PODXL, PON2, PRNP, PROCR, PSCA, PTGFRN, PTK7, PTPRG, PTPRK, PTPRM, PVR, QSOX2, RPN1, RPN2, SCARB1, SCARB2, SCNN1B, SEL1L, SIDT2, SLC12A2, SLC12A6, SLC15A4, SLC17A5, SLC1A4, SLC1A5, SLC22A5, SLC25A11, SLC26A2, SLC29A1, SLC2A1, SLC38A1, SLC39A10, SLC39A14, SLC39A6, SLC3A2, SLC43A3, SLC44A2, SLC45A4, SLC4A7, SLC5A3, SLC6A15, SLC6A8, SLC7A1, SLC7A2, SLC9A9, SLCO3A1, SLCO4A1, SPPL2A, SSR1, SSR2, ST3GAL1, STOM, STT3A, STT3B, SUSD2, SUSD5, SYPL1, TACSTD2, TFRC, TGFBR2, THBD, TLR3, TM2D1, TM9SF3, TMED4, TMED7, TMED9, TMEM179B, TMEM231, TMEM245, TMEM87A, TMX3, TPBG, TSPAN3, TSPAN4, TTYH3, UST
Column: elife-31098-supp2.xls-Supplementary_file_2-Gene
Caption: expression levels of 250 proteins (Figure 1C; The full dataset can be found in **Supplementary file 2**)  SILAC surface proteomics dataset for MCF10A KRASG12V cells treated with MEKi or Vehicle

Paper: PMC5796798
